Paper: PMC11847447
Source: Rummagene, which extracts columns of genes from supplementary tables. Genes are given as human symbols even where the study used another organism, and not in the table's order.

Column: jir-18-2447.nxml-Table_1-Gene_product
Genes (5): NLRP3, GSDMD, IL18, TNFRSF1A, GAPDH
